Paper: PMC6480472
Source: Rummagene, which extracts columns of genes from supplementary tables. Genes are given as human symbols even where the study used another organism, and not in the table's order.

Column: ijms-20-01611.nxml--Chemo-resistant
Genes (17): RUNX2 PKD2 BCL2 STAT3 EIF4G2 ZEB2 EGFR CCNJ LIN28A NUCKS1 FZD1 ROCK2 ZEB1 MAGI2 SENP1 PEBP4 CX3CR1
